Paper: PMC12824914
Gene lists read by software from the paper's tables and supplementary files (Rummagene). Names were converted to human gene symbols, whatever the organism studied; row order is not kept.

Column: mmc1.xlsx-Info-ST1
Genes (9): RECK, ST13, CRYBG1, CD82, KLF6, DENND2B, ST14, ST7, MMP11

Column: mmc1.xlsx-ST8-protein
Genes (85): CASQ2, F12, TNFRSF10A, CNTN5, HADH, DBH, CRYGD, TGOLN2, HLA-A, PBLD, PM20D1, FGFR4, PON2, ABO, EPCAM, SIGLEC5, DPP7, LILRB2, LILRB5, SGSH, FOLR3, HBZ, GSTT2B, SOX9, HDGF, CCL15, CPPED1, GC, LY75, MBL2, SPINK2, CEACAM21, INHBB, PINLYP, LHPP, SHMT1, SNCG, CYB5R2, CHIT1, MET, FCER1A, EPPK1, RARRES1, DNPH1, CCL24, MICB, PSCA, KAZALD1, TOR1AIP1, LAIR2, OCA2, IFNGR2, FBN2, NMI, THBD, GDNF, SFTPD, PROK1, NUDT2, MSMB, CFHR4, TOP1MT, CLUL1, CCL8, LECT2, MYOC, PNLIPRP2, APEX1, TREH, APOBR, DCXR, CD33, PGLYRP2, ITPA, AIF1L, AAMDC, GSTA1, CTRL, TOP2B, VNN2, SAT2, OBP2B, MST1, GBP4, PTPN1

Column: mmc1.xlsx-ST9-protein
Genes (103): HLA-A, IL17RB, LEFTY2, NUCB2, MDGA1, HBZ, PSRC1, PKN3, ESPL1, TPSAB1, KLB, ADA, SIRPA, ENPP5, SGSH, ABO, IL20RB, GC, APEX1, NMI, PNMA2, MYH7B, LECT2, PNLIPRP2, CD276, DPEP1, FOLR3, CD164L2, CCL24, CRYGD, MBL2, S100A16, CTSH, IL1RAP, ZP3, LILRB5, CD209, F12, EPHX2, CA5A, CD33, CLGN, SORT1, PRTFDC1, NPTX1, APOBR, MIF, GSTA3, ITPA, TOP1MT, SMOC2, FABP2, SIGLEC9, LAIR2, NUDT2, PADI2, CTHRC1, CLEC12A, SMPDL3A, PSCA, GBP4, TGOLN2, DPP7, C1QTNF9, AHCY, OCA2, MICB, FGL1, NPTXR, ENPP7, LGALS8, TLR3, IFNGR2, IL34, CEACAM21, LHPP, GSTT2B, CCL23, RNASE6, CFHR4, ICA1, PXN, CD22, OMP, CHIT1, IL2RA, CFHR2, SUSD4, TRDMT1, TREH, LPA, AFAP1, DRC8, EFNA1, CDA, HDGF, CDH15, TOR1AIP1, SNCG, CCL16, PRSS53, CLEC1A, ARHGEF5

Column: mmc1.xlsx-ST10-protein
Genes (79): MEP1B, MBL2, PNLIPRP2, ITPA, PDCD6, MST1, ENPP5, CD300LF, SAT2, CNTF, OCA2, TBCA, SIGLEC5, EPCAM, SIRPA, CLPS, APOBR, DHRS4L2, ABO, SMPDL3A, PZP, CA13, LRRC38, AOC1, SGSH, CPXM1, EPHX2, CFHR4, NAAA, LPA, SPAG1, ARG2, FOLR3, HBZ, TOR1AIP1, PXN, CRYM, CCL8, ZBTB17, GGH, C7, ACP1, SNCG, ASRGL1, MGMT, LECT2, APEX1, HPSE, GBP4, NMI, IL18, CD33, PSCA, HDGF, TREH, CLEC4G, CHIT1, VSNL1, LAIR2, DPEP1, PON2, GC, COCH, MSMB, SPINK2, NAPRT, AHSG, CASP7, TPK1, CFHR2, PBLD, CD80, C1QTNF9, LHPP, MICB, CEACAM21, CRYGD, LILRB5, CCL24

Column: mmc1.xlsx-ST11-protein
Genes (34): APOBR, GC, HDGF, MICB, GSTT2B, CCL24, PNLIPRP2, GBP4, SNAP25, LHPP, TOR1AIP1, MSMB, APEX1, FOLR3, CEACAM21, DHRS4L2, CD33, NSFL1C, HBZ, LAIR2, ADGRV1, DPEP1, SNCG, ABO, PPP3R1, SMPDL3A, SHPK, MEP1B, HADH, OCA2, NAAA, NMI, HTRA2, PAEP

Column: mmc1.xlsx-ST12-Unnamed_0
Genes (13): SOX9, PTPN1, PPP3R1, CASQ2, MYH7B, ADGRV1, HTRA2, CNTF, ESPL1, ICA1, TOP1MT, PNMA2, EPCAM

Column: mmc1.xlsx-ST13-exposure
Genes (19): PNLIPRP2, MIF, SORT1, MET, GSTT2B, CTSH, AOC1, PRSS53, CFHR4, CFHR2, LILRB2, MEP1B, GSTA3, PKN3, LILRB5, CTRL, CDA, PSRC1, CD300LF
